Paper: PMC11184352
Source: Rummagene, which extracts columns of genes from supplementary tables. Genes are given as human symbols even where the study used another organism, and not in the table's order.

Column: fcae192.nxml-Table_3-Gene
Genes (6): S100A10, IL33, CD24, APLNR, GPR37, RSPO1

Column: fcae192.nxml-Table_4-Gene
Genes (8): NRXN3, NLGN4X, KCNH2, ROBO1, DLG2, NOTCH3, SORL1, ELN
